Paper: PMC8126165
Source: Rummagene, which extracts columns of genes from supplementary tables. Genes are given as human symbols even where the study used another organism, and not in the table's order.

Column: 12859_2021_Article_4168.nxml--Gene
Caption: validated the results using both pathways and GARP scores. Results are reported in Table **5**  Validation of the SL gene pairs identified by means of the hypergeometric test on CNA profilesPTENTP53BRCA2ATMCDH1RB1MSH3
Genes (7): ATM, BRCA2, CDH1, MSH3, PTEN, RB1, TP53
